Gene lists read by software from the paper's tables and supplementary files (Rummagene). Names were converted to human gene symbols, whatever the organism studied; row order is not kept.

Genes (18): ARHGAP24, ATM, ATRX, BTG2, CRY1, DDB1, DDIT3, ERCC1, ERCC2, GTSE1, IP6K3, MAP2K6, MAP3K20, PCBP4, SEMA4A, SESN1, XPC, XRCC3
Column: cam40002-0646-sd4.doc-0-Symbol

Genes (15): ARHGAP24, ATM, ATRX, BTG2, DDB1, ERCC1, ERCC2, IP6K3, MAP2K6, MAP3K20, PCBP4, SEMA4A, SESN1, XPC, XRCC3
Column: cam40002-0646-sd1.doc-0-Symbol

Paper: PMC3892796
